Paper: PMC8714777
Gene lists read by software from the paper's tables and supplementary files (Rummagene). Names were converted to human gene symbols, whatever the organism studied; row order is not kept.

Column: DataSheet_1.docx-0-Targets
Caption: Tokyo, Japan to detect the existence of TAS2Rs and downstream molecules (primers listed in **Supplementary Table 1**)  Click here for additional data file
Genes (50): CCL2, CCL20, CCL7, CSF1, CSF2, CXCL1, CXCL12, CXCL16, CXCL2, CXCL3, CXCL5, CXCL8, GNAT3, IL12A, IL1A, IL1B, IL32, IL33, IL6, IL7, LIF, PLCB2, TAS2R1, TAS2R10, TAS2R13, TAS2R14, TAS2R16, TAS2R19, TAS2R20, TAS2R3, TAS2R30, TAS2R31, TAS2R38, TAS2R39, TAS2R4, TAS2R40, TAS2R41, TAS2R42, TAS2R43, TAS2R45, TAS2R46, TAS2R5, TAS2R50, TAS2R60, TAS2R7, TAS2R8, TAS2R9, TNF, TRPM4, TRPM5

Column: DataSheet_1.docx-4-gene
Caption: Tokyo, Japan to detect the existence of TAS2Rs and downstream molecules (primers listed in **Supplementary Table 1**)  Click here for additional data file
Genes (21): CCL2, CCL20, CCL7, CSF1, CSF2, CXCL1, CXCL12, CXCL16, CXCL2, CXCL3, CXCL5, CXCL8, IL12A, IL1A, IL1B, IL32, IL33, IL6, IL7, LIF, TNF
